Paper: PMC6952448
Source: Rummagene, which extracts columns of genes from supplementary tables. Genes are given as human symbols even where the study used another organism, and not in the table's order.

Column: 41598_2019_Article_56660.nxml--Attributed_CYPs
Caption: were further confirmed by evaluating the strength of correlation between CYP probe activities and CYP**1**  Correlation of CYP isoform protein content with CYP marker activities measured in dog liver microsomesDogCYP1A2CYP2A6CYP2B6CYP2C9CYP2C19CYP2D6CYP2E1CYP3A4
Genes (8): CYP1A2, CYP2A6, CYP2B6, CYP2C19, CYP2C9, CYP2D6, CYP2E1, CYP3A4
